Paper: PMC6849126
Gene lists read by software from the paper's tables and supplementary files (Rummagene). Names were converted to human gene symbols, whatever the organism studied; row order is not kept.

Column: main.nxml--Sample
Caption: **Table 1**  Universal Transverse Mercator (UTM) coordinates, 223Ra, 224Ra, 226Ra, 228Ra, 222Rn activities with analytical error, volume of sample (V) and specific conductance (SC)S1S2S3S4S5S6S7S8S9S10S11S12S13S14S15S16S17S18S19S20S21S22S23S24S25S26S27S28S29S30Bay
Genes (18): FAU, PSMD1, RPS13, RPS15, RPS16, RPS17, RPS18, RPS19, RPS20, RPS21, RPS23, RPS24, RPS25, RPS26, RPS27, RPS28, RPS29, RPS5
